Paper: PMC11096979
Source: Rummagene, which extracts columns of genes from supplementary tables. Genes are given as human symbols even where the study used another organism, and not in the table's order.

Column: main.nxml-Table_1-Unnamed_0
Genes (17): ACSS3 SCN3A IGF2BP1 ADARB1 TGM2 TMPRSS15 FAM216B SERPINB11 KCNK2 SLFN11 ADGRG3 MCAM SNAP25 ATP11A COL3A1 SLPI CNTN1

Column: mmc1.docx-0-Unnamed_0
Genes (8): DET1 GAPDH PRKCA ABCC4 ABCC1 ABCC2 UBE2N ABCC3
